Paper: PMC7725584
Source: Rummagene, which extracts columns of genes from supplementary tables. Genes are given as human symbols even where the study used another organism, and not in the table's order.

Column: JDR2020-8358102.nxml--Gene_name
Caption: of active compounds were found as the key targets, and they are listed in **Table 2**  Sixty-four DN-related targets of active compoundsACHEADRB1AGERAKR1B1AKT1AKT2BCL2CASP3CCND1COL1A1CREB1DPP4DRD1ESR1F2FASLGFGF2HMOX1HTR2AICAM1IGF2IL1BIL6JUNLYZMAPK1MAPK3MAPK8MMP1MMP10MMP2MMP3MMP9mTORNOS2NOS3NOX4NQO1NR3C1NR3C2PIK3CGPIK3R1PLAUPON1PPARGPRKCBPRKCDPRSS1PTENPTGS1PTGS2PTPN1PTPN6RELASELESELPSOD1SOD2SphK1STAT3TGFB1TNFTP53VEGFA
Genes (62): TGFB1 NQO1 PIK3CG AKT2 FGF2 PON1 DRD1 PTEN AGER JUN PRKCB STAT3 MAPK1 CCND1 SELP MMP3 RELA SELE PTGS2 MMP9 NOS2 CREB1 COL1A1 FASLG PIK3R1 HMOX1 AKR1B1 PTPN6 ICAM1 ACHE TP53 MMP2 IL6 HTR2A MMP10 PTGS1 PPARG NR3C2 TNF LYZ CASP3 NOS3 PTPN1 MAPK8 ADRB1 BCL2 MAPK3 NOX4 PRKCD IGF2 PLAU ESR1 IL1B F2 NR3C1 DPP4 SOD1 MMP1 PRSS1 VEGFA AKT1 SOD2

Column: 8358102.f1.xlsx-potential_targets-NOS2
Caption: Table S1: 298 compounds information. Table S2: 170 potential targets of RC. Table S3: DN-related targets  Click here for additional data file
Genes (158): ADRA1A CASP3 F10 SLC6A3 AKT1 BTK MAP2 ICAM1 CDK6 PTGS1 HSP90AB1 TNF CDK2 SOD1 SELP CHRM3 ADRA1B LACTB S1PR2 CHRM1 IL6 SI GLUL MAPK1 STAT3 BCL2L1 GABRA2 MAPK8IP2 CTSB HSP90AA1 AGER DUOX2 PTPN6 CHRM2 NCOA2 CDK4 PGR ALAD COL1A1 COL7A1 BAX FOS NOS3 MAOB ACSL1 FOSL2 CHRNA2 LITAF IGF2 ADRB1 CHRM5 SOD2 PLAU MAPK3 CA2 CSF2 F2 CTRB1 AKT2 GAP43 CREB1 CASP8 TGFBR1 BIRC5 DPP4 CYP1A2 SELE DRD1 CCND2 ATF2 PDE3A KCNH2 VEGFA LTA4H MAOA CHRM4 AR NQO1 RXRA PTPN1 NR3C1 PPARG SCN5A PRKCD ADRA2C MMP3 ADRA2A NOX4 PIK3R1 ADRA1D ACSL4 ACHE CDKN1A NR3C2 IL1B INPP5D MMP10 CHRNA7 PRSS1 MAPK8 CASP1 RAC1 LCT MMP2 PON1 G6PC1 TP53 GFAP PIK3CG PECAM1 CYP1A1 GABRA5 CHI3L1 MAP3K11 JUN AMY1A FGF2 TOP2A CCNA2 SLC6A2 SREBF1 MMP1 NFKBIA PTEN PTGS2 CCL2 PRKCB ADH1C PRKCG MMP9 OPRD1 ENPP7 CASP9 GABRA1 NCOA1 NR1I3 CCND1 LYZ MCL1 FASN ESR1 CALM1 OPRM1 HMOX1 RELA AKR1B1 AMY2A BCL2 PTGER3 HTR2A SREBF2 PIM1 SLC6A4 TGFB1 GABRA3 FASLG HK1 ADRB2

Column: 8358102.f1.xlsx-Diabetic_Nephropathy-related_ge-Gene_Symbol
Caption: Table S1: 298 compounds information. Table S2: 170 potential targets of RC. Table S3: DN-related targets  Click here for additional data file
Genes (716): TXN APOE SOS1 PTBP1 CNDP1 HLA-DQA1 TGFBR1 ITGA1 XYLT1 CDKN2A ZNF407 BRD2 SERPINB13 UCP1 APRT MMP2 LPL GORASP1 IL6R HDAC5 PPARGC1A IDUA SERPINB2 WT1 IL18R1 HSPG2 WDR19 XDH JAG1 UBD SLC22A8 GAD2 TRPC6 GH1 PRH1 CYBB TTR CAPN10 ACACB CCL5 IL15 ELMO1 MMP12 GPT UCP3 GLA AKT1 LIPC SNRNP70 NAGA EPO AGT XYLT2 ITGB3 CYP4B1 PRKCSH EP300 FASLG SIRT1 HPRT1 SYK GCK APLNR REN PDGFA PHLPP1 DCTN4 NPHP3 FGF2 SPP1 FOXC1 TGFBI TNFAIP8 HSD11B2 FN3K VEGFA GPX4 SPZ1 ETS1 NPHS2 NR1H3 CUBN EGF RELA PGF DKK1 VPS4B PTEN KNG1 STAT5A SLC5A2 ALPK2 PIK3CA PICK1 OAS1 SLC9C1 FOXP3 EIF2AK3 PRKCD PKD2 AXL HSPA4 SLC2A4 SOX2 BEST1 GATA3 HMGCR IL1R1 GPX1 FABP1 ANGPT1 PNPLA2 HLA-DRB1 MAPK1 B2M CMA1 RAB38 CXCL8 ROCK1 PPP1R8 HSPD1 GNB3 ADRB3 BDNF PSRC1 CST3 UMOD TIMP3 ACE2 ATP5F1B BMP4 MAGEE1 PON1 TSC22D1 G6PD KDR ENPP1 PNO1 CNR1 CALCRL MEP1B MARK2 SLC22A2 CD79A NPPB PDX1 ADD2 MBD2 CCHCR1 APOC1 COL8A1 SLC2A2 CRTC1 RPGR ADAM10 MMP24 PTGDS LCAT TINAG HPGDS SRRM2 WNK1 SGK1 PIK3CD PTHLH PROC VCAM1 CFTR GSK3B LYZ IL17A CYP2R1 LCN2 NEDD4L IL1A SERPINE1 GCKR SELP MOK AIRE HNF1A ALMS1 JAK1 MKS1 WFS1 ISYNA1 BECN1 MC4R GFPT2 IFNG MLYCD ESR1 C3 WRN ANG KL IL18 MT-ND6 HLA-DPB1 MAP2K2 MRTFA AHI1 PIK3R1 FOXO1 RENBP HSPB1 SLC2A1 SMAD1 CALD1 BDKRB2 SCD TNF NR3C1 LIN28A MTTP TLR4 GTF2H1 APOA2 NOS3 NLRP3 RPL36A MMP3 HMGB1 MAPK8 TPO HPSE HGF TGFB1 SEMA3A VCAN MBL2 BCL2 G6PC1 PPARD CRMP1 REM1 NFAT5 TNFSF10 CTBP1 MMRN1 CXCR4 ATM MBP TIMP2 CLDN16 RBMS3 C5 CASP3 SOD1 HMCN1 XPNPEP3 IL1RN EPAS1 PRSS2 NPHP1 SYT1 CC2D2A GLIPR2 UNC13B ADM PCNA SFI1 LMNA PKD1 SELENBP1 IGF1 CUL5 KLF6 HHEX ADD1 FLT1 PRMT1 ACTG2 SORD RAMP2 HSPA5 BMP7 SLC12A3 SAA1 SMAD3 GLP1R SMAD7 NPHP4 CDKAL1 LEP APOB CCN2 DAPK2 CNKSR3 GRAP MMP7 GREM1 TIMP1 TMEM67 LGALS3 PLAT CP TTC21B TG PLEKHH2 MCF2L2 NCALD JAK2 IGF2 CAV1 CYP11B2 AHSG SELL COL8A2 MMP10 MMP8 CXCL9 CRISP2 MAK16 CASP12 VPS51 CD74 CREM CRP EHMT1 HCN1 AKT2 COL4A1 ALB VPS33B GNAS FGF21 E2F1 PRSS1 FN1 LAMB2 PTK2B LEPR IFT172 TF VASH1 CEP290 SMN2 KIRREL1 SMAD5 ACP1 ROS1 DRD1 TRPC1 PPARA NR1H4 GGT1 BASP1 IL4 EPHX2 NR0B2 AMBP IL10 LTA CD59 IGFBP1 C4A SLC5A4 FMN2 IGF2BP2 DEFA3 HDAC4 PRKCE PIGN CDH13 CCND1 GSTM1 CAT KCNJ11 NTRK2 HNF1B FABP4 SCAF4 CTNNB1 TRPV4 HTR2A VDR AOC3 NFKB1 DCN DDAH1 NFE2L2 ZGLP1 ALOX12 ENG FRMD3 RIMS2 KLK1 CD40LG NAGLU INSR CCR1 NR3C2 KMT2A STAT1 APOC3 LRRC7 LIMK2 MLXIPL HAS2 NEUROD1 HYOU1 GSTT1 SLC33A1 SCNN1G PITX2 BSCL2 IL6 LRP5 ARRB2 SERPINF1 MME GDF15 FTO TGFBR2 PTPN3 AXIN2 MARCHF3 ANKS1B NAMPT IGFBP3 ICAM1 MMP9 MDK BRAF SPARC TGFB2 ITGA2B NPPA MTG1 INVS COX8A NELFE LRP2 PLAU RRAD COL4A3 PPIG NOTCH3 SDC2 IFIH1 IGF1R UTRN AVP COL1A1 SLC30A8 ST3GAL4 PSMD9 DPP4 ATP6AP2 IRS1 IPCEF1 CETP CD226 PAX2 TPD52 FGF13 COG2 HLA-A NUAK1 GFPT1 GHR SPINK1 MUC1 MLLT3 SLC22A6 KRT16 AVPR2 CCR2 PTPN6 INS-IGF2 STAT3 NOD2 ABCA1 ADAMTS13 F5 APOA1 RPS19 TNFRSF11B KLF2 HMOX1 HFE AGPAT2 COL1A2 ACTN4 PTH SEZ6L HIF1A IL1B NPY ACE CYP24A1 TXNIP TLR2 PPARG PRKCA BCR MCAM CCL2 CDH2 DDOST MT-CO2 ZNF410 DDAH2 MTHFD1L KHDRBS1 VWF PRH2 MT-ND1 PIK3CB IAPP CARS1 NCF1 TIMM44 AQP2 NSA2 TALDO1 LTBP1 AGTR1 MYH9 SORBS1 TRDN ENTPD1 HAVCR1 SOD2 TAGAP CDH20 DENR VDAC2 IRS2 VIPAS39 SLC2A12 HRAS MTOR CYP27B1 IER3IP1 CCR5 EGFR MMP1 SPHK1 HNF4A NOS1 SHBG HDAC2 ALDH2 PTGS2 DCC UTS2R ID2 PTPN1 BGLAP SST ANKRD1 DGKH BLM NUP62 STAT5B SEMA6A CLU CTLA4 CASR RPGRIP1L PTGR3 MT-CO1 IDE PRSS55 PLG S100A8 SDCCAG8 DEFA1 PIK3CG INS VTN S100A9 CYP19A1 CFH NCK1 PSEN1 PCSK1 CD44 NQO1 LPA IQGAP1 JUN HBA1 FHL2 AQP5 THG1L ECE1 MAPK3 PRKCB HMGA2 CDC42 ACAA1 ERRFI1 PLAGL1 PFKFB2 PCBD1 CFL1 IFT140 ADAM17 APOA5 FABP2 TFG LRP6 ZNF236 F2 CXCL11 SQSTM1 AGTR2 KCNQ1 GJA1 SNAI1 TFPI ANGPT2 TNFAIP1 GABPA RETN SUMO4 GAS6 ARRB1 TCF7L2 SLC22A3 ZFP57 NAT2 PKHD1 IL2RA RAPGEF5 ATF6 VDAC1 ABCC8 DNM1L UTS2 NOX3 ERBB4 ZEB2 CNDP2 NOS2 CXCL10 PTPN22 CTSB MIF GIPR AGER CCL20 MPO XBP1 EBI3 HLA-B AKR1A1 PTGS1 TSPYL2 AQP1 APOL1 MT-ND4 BMP2 SLPI CD36 MTHFR GCG ADRB1 PIK3R2 TP53 SOSTDC1 HP PAX6 EDN1 THBD ZFP36 COL4A5 ADNP NTRK1 SESN2 UCP2 MIA3 CREB1 PPP1R15B BDKRB1 COL4A4 ACVRL1 INPPL1 NOX5 HES1 CYBA GHRL THBS1 FAS RBP4 ITK ACHE MAPK14 HCCS NPHS1 TKT FOXC2 NOX4 BGN SELE DECR1 ADIPOR1 ADIPOQ ADH1B SCGB1A1 DRD3 CD2AP NOX1 TGFB3 EDA SMN1 HLA-DQB1 CISD2 SLC19A2 MAFB DOT1L AKR1B1 SGSM3
